Paper: PMC12005498
Source: Rummagene, which extracts columns of genes from supplementary tables. Genes are given as human symbols even where the study used another organism, and not in the table's order.

Column: ppat.1013050.s005.xlsx-GFP-G3BP1-Gene
Genes (317): AAK1 ABCE1 ACLY ADAR AFDN AGFG1 AHNAK AHNAK2 AKAP12 AMPH ANKHD1 ANKRD17 ANKRD26 ANXA1 ANXA2 AP2A1 AP3B1 AP3D1 AP3S1 APBB1 APBB2 ARF3 ARFGAP1 ARFGAP2 ARRB2 ASAP1 ASCC3 ATXN2L AURKA BIN1 CALD1 CAPRIN1 CAPZA1 CAPZB CC2D1A CCDC102A CCDC138 CCDC77 CCNB1 CCT4 CCT5 CCT6A CCT8 CD2AP CDC20 CDV3 CEMIP2 CEP170 CEP350 CGAS CKAP2 CKAP2L CKAP5 CLASP2 CLTC CNN2 CNOT12 COPA CSDE1 CSNK1A1 CSNK1D CSNK1G3 CTDSP2 CTNNA1 CTPS1 CTTN DBNL DDX3X DDX5 DENND2B DEPDC1B DEPDC7 DHRS2 DHX30 DHX9 DLG5 DPYSL3 DSG2 DTX3L DVL3 DYRK2 ECE1 EDC3 EEF1A1 EEF1A2 EEF1D EEF2 EFHD2 EFR3A EGFR EGLN1 EHD1 EIF2A EIF2S1 EIF3B EIF3CL EIF3D EIF4A1 EIF4B EIF4G1 EIF4G2 ELFN1 EPB41L2 EPB41L3 EPHA2 EPS15L1 ERBIN ERCC6L EZR FAM120A FAM193A FASN FER FERMT2 FLNA FLNC FLOT1 FNBP1L FUBP3 FXR1 G6PD GART GEN1 GIGYF2 GNA12 GPR176 GPRC5A GSPT1 GSPT2 HDLBP HNRNPA0 HNRNPA1 HNRNPA2B1 HNRNPDL HNRNPF HNRNPK HNRNPM HNRNPR HSP90AB1 HSPA1A HSPA8 HUWE1 IARS2 IFI16 IFIT5 IGBP1 IGF2R INVS ISG15 ITGA2 ITGA6 ITGB1 JPT2 KIAA1671 KIF23 KIRREL1 LAMTOR1 LASP1 LAT2 LSM14B LUZP1 MAGEA4 MAP1A MAP1B MAP4 MAP7D3 MARK2 MCAM MCM3 MCM5 MCM7 MINK1 MRE11 MYO6 NAP1L1 NCK1 NCK2 NECTIN2 NES NF2 NONO NOSIP NUDC NUFIP2 OCLN OCRL OTUD4 PABPC1 PACSIN2 PAK2 PAK4 PARD3 PCBP1 PCBP2 PDLIM4 PDLIM5 PFKP PICALM PIK3C2A PIK3CA PIK3CB PIK3CD PIK3R1 PIK3R2 PKM PKN3 PKP3 PLAA PLEKHA5 PLK1 PLXNA1 POP1 PPP1R13L PRRC2A PRRC2C PSMC5 PUF60 RAB7A RAN RANBP2 RASA3 RBM14 RBM22 RC3H1 RELL1 RNMT ROBO1 RPGRIP1L RPL18A RPS2 RPS4X RRBP1 SCRIB SECISBP2 SEPTIN7 SEPTIN9 SF1 SF3B3 SH3BP4 SH3GL1 SH3KBP1 SH3PXD2B SKA3 SLAIN2 SLC12A7 SLC25A3 SLC25A5 SLC2A1 SLC30A1 SLC3A2 SMG7 SNAP23 SNAP29 SNX1 SNX3 SNX9 SPATA2 SPATS2 SPATS2L SPTAN1 STAU1 STAU2 SYNJ2 SYNRG SYTL4 TAF15 TAGLN TAGLN2 TANC1 TARDBP TBC1D31 THADA TJP1 TLN1 TNRC6A TNRC6B TRAP1 TRIM25 TTF2 TTK TUBA1B TUBA1C TUBA3C TUBB TUBB2B TUBB4B TUBGCP3 TWF2 TXN UBAP2 UBAP2L UPF1 USP10 USP16 USP31 USP46 VANGL1 VANGL2 WDR20 WDR36 WDR48 WIPI2 XAB2 XRCC6 XRN1 YES1 YTHDF1 YTHDF2 YTHDF3 ZC3HAV1 ZCCHC3 ZDHHC5 ZDHHC8 ZFYVE16 ZNF281 ZNF598 ZYX

Column: ppat.1013050.s005.xlsx-GFP-G3BP1_1-135-Gene
Genes (344): ABCF1 ACACA ACLY ACTA2 ACTG1 ADAR AFDN AGFG1 AHNAK AHNAK2 AKAP17A ALDH18A1 AMPH ANKRD17 ANXA1 ANXA2 AP3D1 APOBEC3B ARF3 ARFGAP1 ARL6IP4 ARRB2 ASCC3 ATP1A1 ATP2A2 BIN1 BMS1 BRCC3 C1orf35 CAPZA1 CAPZB CC2D1A CCAR2 CCDC77 CCNB1 CCT6A CCT8 CD2AP CEMIP2 CEP152 CEP170 CEP350 CEP97 CFL1 CGAS CHD4 CKAP5 CLINT1 CLTC CNOT12 COIL COPA CORO7 CRYBG3 CSDE1 CSNK1A1 CTTN DBNL DDX18 DDX21 DDX27 DDX39A DDX3X DDX5 DEPDC1B DEPDC7 DHRS2 DHX30 DHX37 DHX9 DPYSL3 DSG2 DYNC1H1 EEF1A1 EEF2 EFHD2 EIF2S1 EIF2S3 EIF3CL EIF3D EIF4A1 EIF4B EIF4G1 EIF4G2 EIF5B EPB41L2 EPB41L3 EPHA2 EPS15L1 ERBIN ERCC3 ERCC6L EXOSC10 EXOSC9 EZR FASN FBL FER FLNA FLNC FLOT1 FNBP1L FXR1 G6PD GART GIGYF2 GNL2 GNL3 GSPT1 GSPT2 GTF3C1 GTPBP4 H1-0 H1-2 H1-4 HACD3 HADHA HDLBP HEATR1 HELLS HK1 HNRNPA0 HNRNPA1 HNRNPA2B1 HNRNPH1 HNRNPK HNRNPM HNRNPR HNRNPU HNRNPUL1 HSP90AB1 HSPA1A HSPA4 HSPA5 HSPA8 IARS1 IFI16 IGBP1 IGF2R ITGA2 ITGB1 JPT2 KIAA1217 KMT2A KNOP1 KRT8 LAMTOR1 LASP1 LBR LDHA LLPH LSM14B LUZP1 LYAR MACROH2A1 MAGEA4 MAP1B MAP4 MCAM MCCC1 MCM3 MCM7 MED23 MGA MINK1 MRE11 MSH6 MSN MYBBP1A MYH9 MYO1B MYO1C MYO6 NAT10 NCK1 NCK2 NECTIN2 NES NF2 NKTR NOC3L NOL10 NOL12 NONO NOP2 NOP58 NSA2 NUDC NUP160 NUP214 OCLN PA2G4 PABPC1 PABPC4 PAICS PAK1IP1 PAK2 PARP1 PC PCBP1 PCBP2 PDAP1 PDCD11 PFKL PIK3CA PIK3CB PIK3CD PIK3R1 PKM PKN3 PLAA PLEC PLEKHA5 PLK1 PMS1 POP1 PPIG PPP1R13L PRDX1 PRDX6 PRKDC PRMT1 PRPF3 PRRC2A PRRC2C PUF60 RAB11FIP5 RAB7A RAN RANBP1 RANBP2 RBM14 RBM25 RNMT ROBO1 RPAP3 RPGRIP1L RPL11 RPL12 RPL17 RPL18A RPL23 RPL23A RPL24 RPL26 RPL3 RPL4 RPL6 RPL7A RPS11 RPS15A RPS2 RPS23 RPS24 RPS26 RPS27A RPS3 RPS6 RPS8 RRP12 RRP1B RSBN1L SART1 SCAF1 SCRIB SEC22B SF3B1 SF3B3 SH3BP4 SH3GL1 SH3KBP1 SHTN1 SLAIN2 SLC16A1 SLC25A3 SLC25A5 SLC2A1 SLC3A2 SMCHD1 SNAP29 SND1 SNRNP200 SNX1 SNX9 SPAG9 SPATA2 SPATS2L SPTAN1 SREK1IP1 SRPRA STT3A STT3B SUGP2 SUPT16H SYMPK SYNJ2 SYNRG SYTL4 TAF2 TAF3 TAGLN2 TAOK1 TCF12 TCP1 THADA TJP1 TLN1 TMPO TNRC6A TOP2A TOP2B TRIM25 TUBA1B TUBA1C TUBB TUBGCP3 TUFM UBAP2 UBAP2L UBR4 UPF1 USP1 USP10 USP42 USP46 VANGL1 VARS1 VCP VIM WDR20 WDR3 WDR48 WDR75 XAB2 XRCC5 XRCC6 XRN1 ZC3HAV1 ZDHHC8 ZFYVE16 ZKSCAN8 ZNF281 ZNF512 ZNF638

Column: ppat.1013050.s009.xlsx-Figure_5A_S3_Figure-Host_factor
Genes (49): AGFG1 AHNAK AMPH ANKRD17 ATXN2L BIN1 CAPZB CAVIN1 CCDC102A CCT8 CD2AP CEMIP2 CSDE1 CTTN DCBLD2 DDX3X DPYSL3 EIF4B EIF4G1 EIF4G2 FAM193A G3BP1 G3BP2 GIGYF2 HDLBP LASP1 MYO6 NUFIP2 PCBP1 PDAP1 PIK3CA PIK3R2 PRRC2C SERBP1 SF3B3 SH3BP4 SH3GL1 SH3KBP1 TACC2 TAF15 TAGLN2 TIGAR UBAP2 UBAP2L UPF1 USP10 WDR20 WDR48 XAB2

Column: ppat.1013050.s009.xlsx-Figure_5C-host_factor
Genes (14): AHNAK ANKRD17 BIN1 DDX3X EIF4G1 HDLBP PIK3R2 SERBP1 SF3B3 SH3GL1 TACC2 UPF1 USP10 XAB2

Column: ppat.1013050.s010.xlsx-GFP-G3BP1_mass_spec_data-Gene
Genes (1323): AAK1 ABCC5 ABCE1 ABCF1 ABCF2 ABI1 ABLIM1 ACACA ACACB ACIN1 ACLY ACSL3 ACTA2 ACTB ACTBL2 ACTG1 ACTN4 ADAM9 ADAR ADCY7 AFDN AGAP3 AGFG1 AGO2 AGPS AHCTF1 AHCY AHNAK AHNAK2 AHSA1 AIMP2 AIP AKAP12 AKAP17A ALB ALDH18A1 ALYREF AMPH ANAPC1 ANKHD1 ANKRD11 ANKRD13C ANKRD17 ANKRD26 ANKRD50 ANLN ANXA1 ANXA2 AP2A1 AP2M1 AP3B1 AP3D1 AP3S1 APBB1 APBB2 APOD ARAP1 ARAP2 ARAP3 ARCN1 ARF3 ARFGAP1 ARFGAP2 ARG1 ARGLU1 ARHGAP10 ARHGAP29 ARHGEF18 ARL6IP4 ARPC1B ARRB2 ASAP1 ASCC3 ATAD2 ATAD5 ATP1A1 ATP2A2 ATP2B4 ATP5F1A ATXN2 ATXN2L AURKA AURKAIP1 AZGP1 BAIAP2 BAZ2A BBX BCAS3 BCLAF1 BICD1 BIN1 BLMH BLTP3A BMS1 BPTF BRCA2 BRCC3 BRD7 BRD9 BRIX1 BUB1 BUB3 BUD13 C11orf98 C1orf35 CACNA1F CACTIN CACYBP CAD CALD1 CALML5 CALU CAMSAP1 CAMSAP2 CAPN1 CAPN2 CAPRIN1 CAPZA1 CAPZA2 CAPZB CASP14 CAT CC2D1A CCAR2 CCDC102A CCDC138 CCDC50 CCDC59 CCDC71 CCDC77 CCN1 CCNA2 CCNB1 CCNB2 CCT2 CCT3 CCT4 CCT5 CCT6A CCT7 CCT8 CCZ1B CD2AP CD44 CDC20 CDC42 CDCA2 CDCA3 CDCA5 CDK1 CDSN CDV3 CEBPZ CELF1 CEMIP2 CENPC CEP152 CEP170 CEP192 CEP350 CEP43 CEP55 CEP76 CEP78 CEP85 CEP89 CEP97 CFL1 CGAS CHD1 CHD2 CHD3 CHD4 CHD7 CHD9 CHMP4B CHORDC1 CIP2A CIRSR CKAP2 CKAP2L CKAP5 CLASP1 CLASP2 CLIC1 CLINT1 CLK2 CLTC CLU CNN2 CNN3 CNOT12 COG1 COIL COMMD10 COMMD8 COPA COPB1 COPG1 CORO1B CORO1C CORO7 COXFA4 CREBRF CRIP2 CRYBG1 CSDE1 CSN1S1 CSN2 CSN3 CSNK1A1 CSNK1D CSNK1E CSNK1G3 CSPG4 CSRP1 CSTA CSTF2 CSTPP1 CTDSP2 CTNNA1 CTNND1 CTPS1 CTSD CTSZ CTTN CWC25 CWF19L2 CXADR CYFIP1 CYLD DAD1 DAG1 DBNL DCAF13 DCD DDOST DDX1 DDX17 DDX18 DDX19A DDX21 DDX23 DDX24 DDX27 DDX39B DDX3X DDX41 DDX46 DDX5 DDX54 DDX56 DDX6 DDX60 DEK DENND2B DEPDC1B DEPDC7 DERL1 DHCR7 DHRS2 DHX15 DHX16 DHX29 DHX30 DHX33 DHX36 DHX37 DHX40 DHX57 DHX8 DHX9 DIAPH3 DIP2A DKC1 DLG5 DNAJB1 DNAJC10 DNAJC13 DNAJC21 DNM1L DNMBP DNMT1 DNTTIP2 DOCK7 DOK1 DPYSL2 DPYSL3 DSC1 DSG1 DSG2 DSP DST DSTN DTD1 DTX3L DUSP18 DVL2 DVL3 DYNC1H1 DYNC1LI2 DYRK2 EBNA1BP2 ECE1 ECM1 ECT2 EDC3 EDF1 EEF1A1 EEF1A2 EEF1D EEF1G EEF2 EFHD2 EFNB1 EFNB3 EFR3A EGFR EGLN1 EHBP1 EHD1 EHD4 EIF2A EIF2AK2 EIF2S1 EIF2S2 EIF2S3 EIF3B EIF3CL EIF3D EIF3F EIF3G EIF4A1 EIF4B EIF4ENIF1 EIF4G1 EIF4G2 EIF4H EIF5 EIF5B ELAC2 ELAVL1 ELFN1 ELOVL1 ELOVL5 ELP4 ENO1 ENSA EPB41L2 EPB41L3 EPB41L5 EPG5 EPHA2 EPN2 EPRS1 EPS15L1 ERBB2 ERBIN ERC1 ERCC3 ERCC6L ERMAP ESYT1 EXOC4 EXOSC10 EXOSC9 EZR FABP5 FAM111B FAM120A FAM124B FAM133A FAM133B FAM135A FAM168B FAM193A FASN FAU FBL FER FERMT2 FGB FGG FHL1 FKBP4 FLG FLG2 FLII FLNA FLNC FLOT1 FN1 FNBP1L FRG1 FRMD6 FTSJ3 FUBP3 FUS FXR1 FXR2 G6PD GALNT2 GANAB GAPDH GART GCN1 GDI2 GEN1 GGCT GIGYF2 GKAP1 GLE1 GMPS GNA12 GNAI2 GNAI3 GNB1 GNB2 GNB3 GNB4 GNL2 GNL3 GNS GOLGA4 GOLGA8O GPATCH1 GPATCH4 GPATCH8 GPBP1 GPNMB GPR176 GPRC5A GRK2 GRK3 GSDMA GSDMD GSN GSPT1 GSPT2 GTF3C1 GTF3C3 GTPBP4 GTSE1 H1-0 H1-1 H1-10 H1-2 H1-4 H1-6 H2AC4 H2AZ1 H2BC11 H2BC12 H3-3A H3-7 H3C15 H4C1 HACD3 HACL2 HADHA HADHB HAT1 HAUS8 HBS1L HCLS1 HDAC2 HDGFL2 HDLBP HEATR1 HEATR6 HELLS HELZ HELZ2 HFE HK1 HLA-A HLA-C HLCS HMGCS1 HMGXB4 HMMR HNRNPA0 HNRNPA1 HNRNPA2B1 HNRNPA3 HNRNPDL HNRNPF HNRNPH1 HNRNPH3 HNRNPK HNRNPL HNRNPM HNRNPR HNRNPU HNRNPUL1 HNRNPUL2 HP1BP3 HRNR HSP90AA1 HSP90AB1 HSPA1A HSPA4 HSPA5 HSPA8 HSPA9 HSPD1 HSPE1 HSPH1 HUWE1 IARS1 IARS2 IBTK IDH1 IFI16 IFIT5 IGBP1 IGF2BP2 IGF2R IGSF3 IKBKB ILF2 ILF3 ILKAP INPPL1 INVS IPO7 ISG15 IST1 ITGA2 ITGA6 ITGB1 ITGB5 ITSN1 JAM3 JMJD6 JPT1 JPT2 JUP KANK1 KANK2 KDM2A KIAA1217 KIAA1671 KIF11 KIF13B KIF14 KIF16B KIF23 KIF2A KIF2C KIF3A KIRREL1 KMT2A KNL1 KNOP1 KPNA3 KPRP KRI1 KRT1 KRT10 KRT13 KRT14 KRT15 KRT16 KRT17 KRT18 KRT2 KRT32 KRT4 KRT5 KRT6A KRT6B KRT6C KRT71 KRT77 KRT78 KRT8 KRT80 KRT9 LALBA LAMTOR1 LARP1 LARP4 LARP6 LARP7 LARS1 LAS1L LASP1 LAT2 LBR LDHA LDHB LGALS1 LGALS7 LLGL1 LLPH LPP LRP6 LSG1 LSM14B LTN1 LTV1 LUC7L LUC7L2 LUC7L3 LUZP1 LYAR LYPLA2 MACF1 MACROH2A1 MACROH2A2 MAGEA4 MAGEB2 MAGED1 MAP1A MAP1B MAP4 MAP4K1 MAP4K4 MAP7D3 MAPRE1 MARK2 MARS1 MB21D2 MBNL2 MBOAT7 MCAM MCCC1 MCCC2 MCM10 MCM3 MCM5 MCM7 MDK MDN1 MED15 MED19 MED23 MELK MEX3A MGA MICALL2 MINK1 MISP MKI67 MOV10 MPHOSPH10 MPHOSPH8 MPZL1 MRE11 MRPL35 MRPS31 MRPS5 MSH6 MSN MTDH MTHFD1 MTHFD1L MTREX MTUS1 MVB12A MXRA8 MYBBP1A MYCBP2 MYH9 MYO1B MYO1C MYO6 MYOF N4BP1 N4BP2 NAA40 NACA NAP1L1 NAT10 NAV1 NBN NCAM1 NCAPG NCAPH NCK1 NCK2 NCKAP1 NCOA6 NECAP2 NECTIN2 NECTIN3 NEMF NES NF2 NFX1 NGDN NHP2 NHSL2 NIBAN2 NIFK NKAP NKAPD1 NKTR NMT1 NNMT NNT NOC3L NOL10 NOL11 NOL12 NOL6 NOL9 NOLC1 NONO NOP16 NOP2 NOP53 NOP56 NOP58 NOSIP NOTCH2 NPC1 NPM1 NSA2 NSD2 NSD3 NSMCE2 NUCLEOLIN NUDC NUFIP2 NUMA1 NUMB NUMBL NUP155 NUP160 NUP188 NUP214 NUP93 NXF1 OCLN OCRL OSBPL11 OTUD3 OTUD4 OVCH2 P4HA1 PA2G4 PABPC1 PABPC4 PACSIN2 PACSIN3 PAICS PAK1IP1 PAK2 PAK4 PALM PALS1 PARD3 PARP1 PARP14 PARVA PATJ PATL1 PBK PBRM1 PC PCBP1 PCBP2 PCCA PCCB PCDH7 PCDHAC2 PCDHB8 PDAP1 PDCD11 PDE12 PDLIM4 PDLIM5 PDLIM7 PFAS PFDN2 PFKL PFKM PFKP PFN1 PGAM5 PHB2 PHF6 PHIP PHLDB1 PHRF1 PICALM PIK3C2A PIK3CA PIK3CB PIK3CD PIK3R1 PIK3R2 PINX1 PIP PKM PKN1 PKN3 PKP2 PKP3 PLAA PLCB3 PLD1 PLEC PLEKHA5 PLEKHO2 PLIN3 PLK1 PLXNA1 PNISR PNN POF1B POLD1 POLDIP2 POLE POLR1F POLR1G POLR2H POLR2M POP1 PPAN PPFIBP1 PPIA PPIB PPIG PPP1CB PPP1CC PPP1R12A PPP1R13L PPP1R15B PPP1R9B PPP2R2A PPP3CB PRDM10 PRDX1 PRDX2 PRDX6 PRKCA PRKDC PRMT1 PRP4K PRPF3 PRPF38A PRPF38B PRPF40A PRPF8 PRR11 PRRC2A PRRC2B PRRC2C PRSS1 PRSS3 PSAP PSKH1 PSMC5 PSMD2 PSMD3 PTBP1 PTBP3 PTDSS1 PTGES3 PTMA PTMS PTPN11 PTPN23 PUF60 PUM1 PUM2 PUS1 PYCR1 PYM1 QARS1 R3HDM1 RAB11A RAB11FIP1 RAB11FIP5 RAB13 RAB1A RAB21 RAB23 RAB7A RAC2 RACK1 RAD51AP1 RAF1 RAN RANBP1 RANBP2 RANGAP1 RASA3 RBBP6 RBBP8 RBM14 RBM22 RBM25 RBM28 RBM34 RBM39 RBM5 RBMX RBMX2 RC3H1 RCC1 RCL1 RCN1 RECQL RELL1 RFTN1 RHEB RIC8A RICTOR RIPK1 RLIG1 RNF213 RNF214 RNH1 RNMT RNPS1 ROBO1 RP9 RPAP3 RPF2 RPGRIP1L RPL10 RPL10A RPL11 RPL12 RPL13 RPL13A RPL14 RPL15 RPL17 RPL18 RPL18A RPL19 RPL21 RPL22 RPL23 RPL23A RPL24 RPL26L1 RPL27 RPL27A RPL28 RPL29 RPL3 RPL30 RPL31 RPL32 RPL34 RPL35 RPL35A RPL36 RPL36A RPL36AL RPL37A RPL38 RPL39 RPL4 RPL5 RPL6 RPL7 RPL7A RPL8 RPL9 RPN1 RPS11 RPS12 RPS14 RPS15A RPS16 RPS19BP1 RPS2 RPS23 RPS24 RPS26 RPS27 RPS27A RPS27L RPS3 RPS3A RPS4X RPS6 RPS7 RPS8 RPS9 RRBP1 RRM2 RRP1 RRP12 RRP1B RRP8 RRS1 RSBN1 RSBN1L RSL1D1 RSL24D1 RSRC1 RSRC2 RTF1 RTKN2 RTRAF RUVBL1 S100A14 S100A7 S100A8 S100A9 SACK1G SACS SART1 SAV1 SCAF1 SCAMP1 SCAMP3 SCARF2 SCRIB SCYL1 SEC23B SEC24C SEC61A1 SECISBP2 SEH1L SELENOI SEMG1 SEPTIN10 SEPTIN7 SEPTIN9 SERBP1 SERPINB12 SERPINB3 SERPINH1 SETSIP SF1 SF3B1 SF3B2 SF3B3 SFPQ SFSWAP SGO2 SH3BP4 SH3D19 SH3GL1 SH3KBP1 SH3PXD2A SH3PXD2B SHC1 SHTN1 SIN3A SKA3 SLAIN2 SLC12A7 SLC16A1 SLC1A5 SLC25A3 SLC25A5 SLC25A6 SLC2A1 SLC2A3 SLC30A1 SLC38A2 SLC38A9 SLC39A14 SLC3A2 SLC4A2 SLC7A5 SLK SLTM SMAD9 SMAP1 SMARCA4 SMARCC2 SMCHD1 SMCR8 SMG7 SMG8 SMG9 SNAP23 SNAP29 SNAP47 SND1 SNF8 SNRNP200 SNRNP27 SNRNP70 SNRPB SNRPC SNRPD2 SNX1 SNX17 SNX18 SNX3 SNX8 SNX9 SOAT1 SON SP110 SP9 SPAG1 SPAG5 SPAG9 SPART SPAST SPATA2 SPATS2 SPATS2L SPOUT1 SPTAN1 SPTBN2 SREK1 SREK1IP1 SRP14 SRP68 SRP72 SRP9 SRPK2 SRPRA SRPRB SRRM1 SRRM2 SRSF1 SRSF10 SRSF11 SRSF2 SRSF3 SRSF4 SRSF5 SRSF6 SRSF7 SRSF8 SRSF9 SSR4 SSRP1 STAM STARD3 STAT1 STAT3 STAU1 STAU2 STEEP1 STIM1 STRAP STT3A STT3B STX4 STX7 STX8 STXBP3 SUB1 SUGP2 SUGT1 SUMO3 SUPT16H SURF4 SURF6 SVIL SWAP70 SYAP1 SYMPK SYNJ2 SYNRG SYTL4 TAF15 TAF2 TAF3 TAF7 TAGLN TAGLN2 TANC1 TANK TAOK1 TARDBP TBC1D23 TBC1D24 TBC1D31 TBL2 TCF12 TCF25 TCOF1 TCP1 TDP2 TDRD3 TDRP TECR TENM3 TGM1 TGM2 TGM3 THADA THOC2 THRAP3 TIMM50 TINAG TJP1 TJP2 TLN1 TMA16 TMEM132A TMEM237 TMEM33 TMX2 TNFAIP2 TNRC6A TNRC6B TOP1 TOP2A TOP2B TOP3B TPX2 TRA2A TRA2B TRAP1 TRIM25 TRIO TRIP10 TRIP12 TRIP4 TSLIG3A TSPYL5 TSR1 TSTD2 TTF1 TTF2 TTK TTN TUBA1B TUBA1C TUBA3C TUBB TUBB2B TUBB4B TUBB6 TUBGCP3 TUFM TULP3 TUT7 TWF1 TWF2 TXN TYMS U2AF1 U2AF2 U2SURP UACA UBA1 UBAP2 UBAP2L UBE2D3 UBR2 UBR4 UBR5 UBTF UPF1 UQCRC1 USP1 USP10 USP12 USP16 USP31 USP36 USP42 USP46 USP53 USP6NL USP7 UTP23 VAMP2 VAMP7 VANGL1 VANGL2 VARS1 VCP VDAC1 VDAC2 VIM VKORC1 VPS13C VPS37A VTI1B WASHC2C WASL WDFY1 WDR20 WDR3 WDR36 WDR46 WDR48 WDR75 WIPI1 WIPI2 XAB2 XPC XRCC5 XRCC6 XRN1 XRN2 YAP1 YES1 YTHDF1 YTHDF2 YTHDF3 YWHAQ ZBTB11 ZC3H15 ZC3H18 ZC3H3 ZC3H7A ZC3HAV1 ZCCHC17 ZCCHC3 ZDHHC5 ZDHHC8 ZFYVE16 ZKSCAN8 ZNF185 ZNF281 ZNF292 ZNF512 ZNF598 ZNF638 ZNF800 ZRANB2 ZYX

Column: ppat.1013050.s010.xlsx-GFP-G3BP1_1-135_mass_spec_data-Gene
Genes (959): AAK1 ABCE1 ABCF1 ABHD10 ACACA ACACB ACIN1 ACLY ACP3 ACSL4 ACTA2 ACTB ACTG1 ACTN4 ADAR ADCY7 ADD3 ADNP AFDN AGFG1 AGPS AHCTF1 AHNAK AHNAK2 AIMP2 AKAP12 AKAP17A ALB ALDH18A1 ALDOA ALYREF AMPD2 AMPH ANKRD17 ANXA1 ANXA2 AP2M1 AP3B1 AP3D1 APBB1 APOBEC3B APOD ARF3 ARFGAP1 ARG1 ARGLU1 ARHGAP29 ARL6IP4 ARRB2 ASAP1 ASCC3 ATP1A1 ATP2A2 ATP2B1 ATP5F1A ATP5F1B ATXN2L AURKAIP1 BAZ2A BBX BCLAF1 BIN1 BIRC6 BLMH BMS1 BOP1 BRCC3 BRD7 BRIX1 BUD13 C11orf98 C1orf35 CACTIN CACYBP CAD CALD1 CALML5 CAPRIN1 CAPZA1 CAPZB CASP14 CC2D1A CCAR2 CCDC102A CCDC59 CCDC71 CCDC77 CCN1 CCNB1 CCT2 CCT4 CCT5 CCT6A CCT7 CCT8 CCZ1B CD2AP CD44 CDCA2 CDK1 CDSN CELF1 CEMIP2 CENPC CEP152 CEP170 CEP350 CEP43 CEP78 CEP85 CEP97 CFL1 CGAS CHD1 CHD2 CHD3 CHD4 CHD7 CHMP4B CHORDC1 CIP2A CIRSR CKAP2L CKAP5 CLIC1 CLINT1 CLTC CNN3 CNOT12 COIL COL13A1 COLGALT1 COPA COPG1 CORO1C CORO7 CPNE3 CRIP2 CRYBG3 CSDE1 CSN1S1 CSN2 CSN3 CSNK1A1 CSPG4 CSTA CTNNA1 CTNND1 CTPS1 CTSD CTSV CTTN CWC25 CWF19L2 CXADR CYFIP1 DAD1 DBNL DCAF13 DCD DDX18 DDX21 DDX23 DDX24 DDX27 DDX39A DDX3X DDX46 DDX5 DDX54 DDX55 DDX56 DDX6 DEK DENND2B DEPDC1B DEPDC7 DHRS2 DHX15 DHX30 DHX37 DHX40 DHX57 DHX8 DHX9 DKC1 DLG5 DNAJC10 DNAJC13 DNAJC21 DOCK7 DPYSL3 DSC1 DSG1 DSG2 DSP DST DYNC1H1 DYNLL1 DYRK2 EBNA1BP2 EDC3 EEF1A1 EEF1A2 EEF1D EEF1G EEF2 EFHD2 EGFR EGLN1 EHBP1 EHD1 EIF2A EIF2S1 EIF2S2 EIF2S3 EIF3B EIF3CL EIF3D EIF3F EIF4A1 EIF4B EIF4G1 EIF4G2 EIF5B ELFN1 ELOVL5 ENO1 ENO2 EPB41L1 EPB41L2 EPB41L3 EPHA2 EPRS1 EPS15 EPS15L1 ERBIN ERCC3 ERCC6L ESYT1 EXO5 EXOSC10 EXOSC9 EZR FABP5 FAM133A FAM133B FAM171A1 FAM193A FASN FAU FBL FCF1 FER FKBP2 FLG FLG2 FLNA FLNC FLOT1 FNBP1L FRG1 FTSJ3 FUS FXR1 G6PD GALNT2 GANAB GAPDH GART GDI2 GEN1 GFPT1 GGCT GGCX GIGYF2 GLUD1 GNAI2 GNAI3 GNB2 GNL2 GNL3 GOLGB1 GPATCH4 GPRC5A GSPT1 GSPT2 GTF3C1 GTPBP4 H1-0 H1-1 H1-10 H1-2 H1-4 H1-6 H2AC4 H2AZ1 H2BC11 H2BC12 H3-7 H4C1 HACD3 HACL2 HADHA HAL HAT1 HAUS8 HCFC1 HDAC2 HDLBP HEATR1 HELLS HELZ2 HERC1 HK1 HLA-C HMGA1 HNRNPA0 HNRNPA1 HNRNPA2B1 HNRNPA3 HNRNPCL2 HNRNPD HNRNPDL HNRNPF HNRNPH1 HNRNPH3 HNRNPK HNRNPL HNRNPM HNRNPR HNRNPU HNRNPUL1 HNRNPUL2 HP1BP3 HRNR HSD17B10 HSP90AA1 HSP90AB1 HSPA1A HSPA4 HSPA5 HSPA8 HSPA9 HSPB1 HSPD1 HUWE1 IARS1 IARS2 IFI16 IGBP1 IGF2R IGSF3 ILF3 INCENP INTS13 INVS IPO7 ITGA2 ITGA6 ITGB1 ITGB5 ITPR2 ITSN1 JPT1 JPT2 JUP KANK1 KDM2A KIAA1217 KIAA1671 KIF22 KIF23 KIF2C KIF4A KIRREL1 KMT2A KNOP1 KPRP KRI1 KRT1 KRT10 KRT13 KRT14 KRT16 KRT17 KRT18 KRT2 KRT31 KRT4 KRT5 KRT6A KRT6B KRT6C KRT73 KRT77 KRT78 KRT8 KRT80 KRT9 LALBA LAMTOR1 LARP1 LARP4 LARP7 LARS1 LAS1L LASP1 LAT2 LBR LDHA LDHB LGALS1 LGALS7 LLPH LPCAT3 LRPPRC LSG1 LSM14B LTN1 LTV1 LUC7L LUC7L2 LUC7L3 LUZP1 LYAR LYPLA2 LYZ MACROH2A1 MACROH2A2 MAGEA4 MAGEB2 MAGED2 MAP1A MAP1B MAP3K12 MAP4 MAP7D3 MARS1 MBOAT7 MCAM MCCC1 MCCC2 MCM10 MCM3 MCM5 MCM7 MDK MED19 MED23 MGA MICAL3 MINK1 MKI67 MOV10 MRE11 MSH6 MSN MTDH MTHFD1 MYBBP1A MYH9 MYO1B MYO1C MYO6 NAA40 NAA50 NAP1L1 NAT10 NCAPG NCAPH NCK1 NCK2 NDUFS7 NECAP2 NECTIN2 NES NF2 NFIB NGDN NHP2 NIFK NKAP NKAPD1 NKTR NMT1 NNMT NNT NOC3L NOL10 NOL11 NOL12 NOL6 NOL9 NOLC1 NONO NOP16 NOP2 NOP53 NOP56 NOP58 NOSIP NOTCH2 NPM1 NSA2 NSD2 NUCLEOLIN NUDC NUMA1 NUP107 NUP155 NUP160 NUP188 NUP214 OCLN OCRL OTUD3 OTUD4 P4HA1 PA2G4 PABPC1 PABPC4 PACSIN2 PAICS PAK1IP1 PAK2 PALLD PALM2AKAP2 PARD3 PARP1 PARP14 PC PCBP1 PCBP2 PCCA PCCB PDAP1 PDCD11 PDLIM4 PDXDC1 PFKL PFKM PFKP PFN1 PGD PHB1 PHIP PHLDB1 PHLDB2 PICALM PIK3C2A PIK3CA PIK3CB PIK3CD PIK3R1 PIK3R2 PIK3R3 PIP PKM PKN2 PKN3 PKP3 PLAA PLEC PLEKHA5 PLIN3 PLK1 PLXNA3 PMS1 PNISR PNN POF1B POLD1 POLE POLR1F POLR2B POLR2M POP1 PPAN PPFIBP1 PPIA PPIB PPIG PPP1CB PPP1CC PPP1R12A PPP1R13L PRDM10 PRDX1 PRDX6 PRKDC PRMT1 PRP4K PRPF3 PRPF38B PRPF40A PRPF8 PRRC2A PRRC2C PRSS1 PRSS3 PSAP PSMC5 PSMD14 PSMD2 PSMG1 PTBP1 PTGES3 PTMS PTPN2 PUF60 PWP2 RAB11FIP1 RAB11FIP5 RAB13 RAB35 RAB5A RAB7A RAC2 RACK1 RAD51AP1 RAF1 RAN RANBP1 RANBP2 RBBP6 RBM14 RBM22 RBM25 RBM28 RBM34 RBM39 RBMX2 RC3H1 RCC1 RCL1 RCN1 RECQL RHEB RHOC RHOT2 RNF121 RNH1 RNMT RNPS1 ROBO1 RP9 RPAP3 RPF2 RPGRIP1L RPL10 RPL10A RPL11 RPL12 RPL13 RPL13A RPL14 RPL15 RPL17 RPL18 RPL18A RPL19 RPL21 RPL22 RPL23 RPL23A RPL24 RPL26 RPL27 RPL27A RPL28 RPL29 RPL3 RPL30 RPL31 RPL32 RPL34 RPL35 RPL36 RPL36AL RPL37A RPL38 RPL39 RPL4 RPL5 RPL6 RPL7 RPL7A RPL8 RPL9 RPS11 RPS14 RPS15A RPS16 RPS2 RPS23 RPS24 RPS26 RPS27A RPS27L RPS3 RPS3A RPS4X RPS6 RPS8 RPS9 RRBP1 RRP1 RRP12 RRP1B RRS1 RSBN1 RSBN1L RSL1D1 RSL24D1 RSRC1 RTRAF RUVBL1 S100A7 S100A8 S100A9 SAFB SAFB2 SART1 SCAF1 SCAMP3 SCRIB SEC22B SEC23B SEC24C SECISBP2 SEMA3F SEMG1 SEMG2 SEPTIN10 SEPTIN2 SEPTIN7 SEPTIN9 SERBP1 SERPINB12 SERPINB3 SERPINH1 SF1 SF3B1 SF3B3 SFN SFPQ SFSWAP SH3BP4 SH3D19 SH3GL1 SH3KBP1 SH3PXD2B SHTN1 SIN3A SLAIN2 SLC16A1 SLC1A5 SLC25A3 SLC25A5 SLC25A6 SLC2A1 SLC30A1 SLC39A14 SLC3A2 SLTM SMAP1 SMARCA4 SMARCA5 SMCHD1 SMN1 SNAP23 SNAP29 SND1 SNF8 SNRNP200 SNRNP27 SNRNP70 SNRPD2 SNX1 SNX3 SNX9 SON SORBS1 SP110 SPAG9 SPATA2 SPATS2 SPATS2L SPRR2E SPTAN1 SREK1 SREK1IP1 SRM SRP14 SRP72 SRP9 SRPRA SRRM1 SRRM2 SRSF1 SRSF10 SRSF11 SRSF2 SRSF3 SRSF4 SRSF5 SRSF6 SRSF7 SRSF8 SRSF9 SSR4 SSRP1 STAM2 STAT1 STAT2 STAU1 STIM1 STMN1 STT3A STT3B SUB1 SUGP2 SUMO3 SUPT16H SURF6 SYAP1 SYMPK SYNJ2 SYNRG SYTL4 TACC2 TAF2 TAF3 TAF7 TAGLN TAGLN2 TANC1 TAOK1 TARDBP TBC1D31 TBL2 TCF12 TCOF1 TCP1 TDP2 TECR TENM3 TGM3 THADA THOC2 THRAP3 TJP1 TJP2 TLN1 TMA16 TMEM33 TMPO TNFAIP2 TNRC6A TNRC6B TOE1 TOP1 TOP2A TOP2B TPX2 TRA2A TRA2B TRAP1 TRIM25 TRIP10 TRIP12 TSR1 TSTD2 TTC28 TTF1 TTF2 TUBA1B TUBA1C TUBA3C TUBB TUBB2A TUBB4B TUBB6 TUBGCP3 TUFM TUT7 TXN TYMS U2AF1 U2AF2 U2SURP UBA1 UBAP2 UBAP2L UBE2D3 UBR4 UBR5 UBTF UFD1 UPF1 USP1 USP10 USP16 USP31 USP36 USP42 USP46 USP8 UTP11 UTP18 UTP23 VAMP2 VANGL1 VANGL2 VARS1 VCP VDAC1 VDAC2 VIM VTI1B VTN WAPL WASHC2A WASL WDFY1 WDR20 WDR3 WDR36 WDR46 WDR48 WDR75 WIPI2 XAB2 XPC XRCC5 XRCC6 XRN1 XRN2 YES1 YKT6 YTHDF2 YTHDF3 ZBTB11 ZC3H14 ZC3HAV1 ZCCHC17 ZCCHC3 ZDHHC5 ZDHHC8 ZFYVE16 ZKSCAN8 ZNF281 ZNF292 ZNF512 ZNF638 ZNF770 ZRANB2 ZYX
